Source: Rummagene, which extracts columns of genes from supplementary tables. Genes are given as human symbols even where the study used another organism, and not in the table's order.

Genes (57): ALK, AR, ARHGAP22, ARID1A, ARID1B, ASXL1, BAP1, BIRC5, BRIP1, CDH5, CDK12, CDKN2A, CHEK2, CTNNB1, DAXX, DDX3X, DPYD, EGFR, EPHB1, ESR1, FGF6, HRAS, IRS2, JAK1, JUN, KDM6A, KDR, KEAP1, KMT2A, MAPK8, MET, MRE11, MTOR, MUC1, NF2, NR2F2, NSD1, PBRM1, PIK3CA, PRDM1, PTEN, RASSF1, RB1, RHEB, RICTOR, SDHB, SETD2, SMARCB1, STK11, SUZ12, TERT, TP53, TRAF7, TRIO, TSC1, VEGFB, WT1
Column: 44276_2024_Article_62.nxml-Table_2-Gene; 44276_2024_62_MOESM1_ESM.xlsx-Supplementary_Data_File_1-Supplementary_Data_File_1_List_of_MPeM_genes_and_their_alterations_along_with_details_of_their_source_publications; 44276_2024_62_MOESM1_ESM.xlsx-Supplementary_Data_File_3-Supplementary_Data_File_3_Novel_PPIs_of_MPeM_associated_genes_Number_of_known_PPIs_K_and_novel_PPIs_N

Genes (1810): AR, ARHGAP22, ARID5A, ASXL1, ATF2, BAG1, BAP1, BCAR3, BIRC5, BIRC6, BLK, BLNK, BRCA1, BRIP1, BTK, CACNA1A, CACUL1, CALM1, CALR, CASP1, CASP3, CASP7, CASP8, CASP9, CAV1, CBLC, CBX5, CCAR2, CCDC85B, CCND1, CCNDBP1, CCNE1, CCNH, CDC123, CDC25A, CDC25B, CDC37, CDC42, CDCA8, CDH5, CDK1, CDK12, CDK4, CDK6, CDK7, CDK9, CDKN1A, CDKN2A, CDKN2AIP, CDKN2B, CDKN2C, CEBPA, CEBPB, CENPA, CHD8, CHEK2, CLK1, CLNS1A, COX5B, CREBBP, CRELD2, CRK, CRKL, CSK, CSNK1D, CTBP2, CTDSP2, CTNNA1, CTNNB1, CTNNBIP1, CTNND1, CTNND2, CTSV, CUL2, CUL4B, CYLC2, CYP17A1, DAP3, DAPK3, DAXX, DBF4, DCAF6, DCC, DCPH1, DDB2, DDC, DDX3X, DEAF1, DEF6, DEFB115, DEFB116, DENND5A, DIABLO, DIRAS3, DKC1, DLG2, DLG5, DMAP1, DNAI1, DNMT1, DNMT3A, DPYD, DRC4, DSC3, DSP, DUSP19, DUX4, DVL1, DVL3, DXO, E2F1, E4F1, EDEM1, EED, EEF2, EFCAB6, EFHC2, EGFR, EGR1, ELAVL1, ELF3, ENO1, EP300, EPB41, EPHA2, EPHA3, EPHB1, EPHB6, EPPK1, EPS15, EPS8, ERBB2, ERBB3, ERBB4, ERBIN, ERCC2, ERCC3, ERCC6, EREG, ERRFI1, ESR1, ESR2, ESRRA, ESRRG, ETS1, ETV5, EVI5, EWSR1, EXOC2, EZH2, EZR, F2RL2, FAH, FAM9B, FANCA, FANCC, FANCD2, FARSA, FAS, FASLG, FASN, FBH1, FBXL7, FBXO25, FBXW2, FER, FES, FGA, FGF6, FGFR1, FGFR2, FGFR3, FGFR4, FGR, FHIT, FHL1, FHL2, FHL3, FKBP4, FKBP5, FKBP8, FLII, FLNA, FLT1, FN1, FNDC1, FNDC8, FOXA1, FOXG1, FOXK2, FOXM1, FOXO1, FOXO3, FOXO4, FRAT2, FRK, FSCN1, FTH1, FUBP1, FUS, FYN, FYRD1, FZR1, GAB1, GABARAPL2, GABRE, GADD45B, GADD45G, GADD45GIP1, GAK, GALNT12, GAPDH, GATA1, GCGR, GGA1, GGA3, GINM1, GJB1, GLCE, GLI2, GLIPR2, GLIS1, GLIS2, GLUD1, GM2A, GMEB1, GMNN, GNA13, GNAI1, GNAI2, GNAS, GNL1, GOLGA2, GOLGA6L9, GOPC, GOT1, GPM6B, GPNMB, GPRIN2, GRAP2, GRB10, GRB14, GRB2, GRB7, GRIK2, GRIN1, GRIN2B, GRIN2D, GRIP1, GRIPAP1, GRK2, GRK3, GRWD1, GSDMB, GSK3B, GSN, GSPT1, GTF2B, GTF2E1, GTF2F1, GTF2F2, GTF2H1, GTF2H2, GTF2H3, GTF2H4, H1-2, H2AC18, H2AC20, H2AC4, H2BC10, H2BC15, H2BC21, H2BC26, H2BC4, H2BC5, H2BC6, H2BC7, H2BC8, H3-3A, H3-3B, H3-4, H3-5, H3C14, H3C3, H4C6, HABP4, HADHB, HBA1, HBEGF, HBP1, HCK, HDAC1, HDAC2, HDAC3, HDAC4, HDAC5, HDAC6, HDAC7, HDAC9, HDLBP, HEBP1, HEMGN, HEXIM1, HGF, HGS, HIC1, HIF1A, HIPK1, HIPK2, HIPK3, HLA-DOB, HMGB1, HMGB2, HMGN1, HNF1A, HNF4A, HNRNPA1, HNRNPA2B1, HNRNPC, HNRNPD, HNRNPU, HOXC10, HOXC6, HPCA, HPN, HRAS, HSD17B14, HSF1, HSF4, HSH2D, HSP90AA1, HSP90AB1, HSP90B1, HSPA12A, HSPA1A, HSPA1L, HSPA4, HSPA8, HSPB1, HTT, HUWE1, IARS1, ICAM1, ICMT, ID1, IDE, IFI16, IGF1R, IGF2, IGF2BP1, IKBKB, IKBKE, IKBKG, IKZF3, IL13RA2, IL1RAPL1, IL24, IL3, IL33R, IL5RA, IL6ST, IL7R, ILF3, ILKAP, INCENP, ING1, INPPL1, INS, INSR, IQGAP1, IRAG1, IRAK1, IRAK2, IRS1, IRS2, IRS4, ISL1, ISOC2, ITCH, ITGA5, ITGB1, ITGB2, ITGB3, ITGB3BP, ITIH5, ITK, ITPR3, ITSN1, ITSN2, JADE1, JAK1, JAK2, JAK3, JAKMIP1, JMJD1C, JUN, JUNB, JUND, JUP, KARS1, KAT2A, KAT2B, KAT5, KAT7, KATNA1, KCNJ4, KCNJ6, KCNQ1, KCTD4, KDM1A, KDM5A, KDM6A, KDR, KEAP1, KIF1A, KIFAP3, KIT, KLF1, KLF5, KLHL2, KLHL3, KLK2, KLK5, KLK7, KLK9, KLRC2, KMT2A, KMT2C, KMT2D, KMT5B, KPNA2, KPNA6, KRAS, KRT10, KRT17, KRT18, KRT19, KRT7, KRT8, LAMB2, LAMP1, LAMTOR5, LARS1, LAT, LATS2, LAYN, LCK, LCOR, LCP2, LDB1, LEF1, LEO1, LGALS1, LONP1, LRIF1, LRP1, LRRK1, LSM3, LXN, LYN, LYPD3, LZTR1, M6PR, MACF1, MAD2L1, MAF, MAF1, MAFB, MAGEA11, MAGED2, MAGI1, MAGI2, MAP2K1, MAP2K4, MAP2K5, MAP2K6, MAP2K7, MAP3K1, MAP3K12, MAP3K14, MAP3K2, MAP3K3, MAP3K5, MAP3K6, MAP4K1, MAPK1, MAPK10, MAPK11, MAPK14, MAPK3, MAPK8, MAPK8IP1, MAPK8IP2, MAPK8IP3, MAPK9, MAPKAP1, MAPKAPK5, MAPKBP1, MAPRE3, MAPT, MARS1, MAST1, MATK, MATR3, MAU2, MAVS, MBD3, MBD4, MBP, MCM10, MCM2, MCM3, MCM5, MCM6, MCMBP, MCRS1, MCTS1, MDC1, MDH1, MDK, MDM2, MDM4, MDN1, MED1, MED10, MED12, MED12L, MED13, MED14, MED16, MED17, MED20, MED21, MED23, MED24, MED27, MED6, MED7, MEGF6, MEN1, MEOX2, MET, MGARP, MGMT, MIF, MIPOL1, MITF, MKNK2, MKRN1, MLH1, MLH3, MLLT1, MMRN1, MMS19, MN1, MNAT1, MOB4, MOK, MPG, MPL, MPO, MRC1, MRE11, MRPL17, MRPL3, MRPS23, MRPS7, MSANTD4, MSH2, MSH6, MT-CO1, MT-CO2, MTA1, MTA2, MTCH2, MTDH, MTHFD1, MTHFD1L, MTM1, MTOR, MTR, MUC1, MUC20, MUC4, MUS81, MUTYH, MVP, MX1, MYADM, MYBBP1A, MYC, MYH11, MYH6, MYL12A, MYLIP, MYO7A, MYOD1, NACA, NANS, NAP1L4, NAT14, NAT2, NBN, NCALD, NCAM1, NCK1, NCK2, NCOA1, NCOA2, NCOA3, NCOA4, NCOA6, NCOA7, NCOR1, NCOR2, NDE1, NDN, NDRG1, NDUFA3, NECAB2, NEDD4, NEK1, NEK2, NELFB, NELFCD, NEU1, NEURL2, NF1, NF2, NFATC3, NFATC4, NFE2, NFE2L1, NFE2L2, NFKB1, NFKB2, NFX1, NFYA, NFYC, NHERF1, NHERF2, NIBAN2, NINJ1, NINJ2, NISCH, NKAPD1, NKG7, NKX2-5, NLRC4, NLRP10, NMI, NNMT, NONO, NOP53, NOTCH1, NPM1, NPPA, NPPB, NQO1, NR0B1, NR0B2, NR1H4, NR2C1, NR2C2, NR2F1, NR2F2, NR2F6, NR3C1, NR3C2, NR4A1, NR5A1, NRAS, NRG1, NRG2, NRIP1, NRP1, NSD1, NSD2, NSD3, NSF, NTAQ1, NTRK1, NTRK2, NTRK3, NUCLEOLIN, NUDT21, NUDT4, NUMB, NUMBL, NUP50, NUP62, OAZ1, OLFM1, OR10AG1, ORC4, OSGEP, OSM, OSMR, OTUB1, OVGP1, OXR1, OXT, P2RX4, P2RX6, P2RY1, P2RY2, P3H1, P4HB, PA2G4, PABPC1, PACS1, PAF1, PAFAH1B2, PAGR1, PAK1, PAK6, PALB2, PANX1, PAQR4, PAQR6, PARD6A, PARK7, PARP3, PATZ1, PAX2, PAX3, PAX5, PBRM1, PBXIP1, PCBD2, PCBP4, PCCB, PCDHB14, PCNA, PCNT, PDCD6, PDCD6IP, PDCL3, PDE4D, PDE6D, PDGFB, PDGFRA, PDGFRB, PDGFRL, PDIA3, PDK3, PDLIM7, PDP1, PDPK1, PECAM1, PELP1, PEX19, PFKP, PGC, PGR, PHB1, PHB2, PHKG1, PHOX2A, PI4K2A, PIAS1, PIAS2, PIAS3, PIAS4, PIBF1, PICK1, PIK3C2A, PIK3C2B, PIK3CA, PIK3CD, PIK3CG, PIK3R1, PIK3R2, PIK3R3, PIM1, PIN1, PIN4, PITPNA, PITX2, PKD1, PKIA, PKLR, PKM, PKMYT1, PKP2, PKP4, PLA2G4A, PLA2G4B, PLAAT4, PLAGL1, PLAUR, PLCE1, PLCG1, PLCG2, PLCH2, PLD1, PLD2, PLEC, PLEKHG1, PLGLB2, PLK1, PLK3, PLN, PLP1, PLPP2, PLPP6, PLSCR1, PLXNB1, PML, PNLIPRP1, PNMA1, PNRC1, PNRC2, POLD1, POLR1B, POLR2A, POLR2D, POLR2L, POM121L12, POU1F1, POU2F1, POU2F2, POU4F1, POU4F2, POU5F1, PPARG, PPARGC1A, PPARGC1B, PPIB, PPID, PPIE, PPIF, PPM1A, PPM1B, PPM1D, PPP1CA, PPP1R13L, PPP1R15A, PPP1R9B, PPP2CA, PPP2CB, PPP2R1A, PPP2R2A, PPP2R2B, PPP2R5A, PPP2R5B, PPP2R5C, PPP2R5D, PPP2R5E, PPP3CB, PPP4C, PPP5C, PQBP1, PRCC, PRDM1, PRDM14, PRDM2, PRDX1, PREX1, PRKAA1, PRKACA, PRKAG1, PRKAR1A, PRKAR1B, PRKCA, PRKCB, PRKCD, PRKCE, PRKCG, PRKCI, PRKCSH, PRKCZ, PRKD1, PRKDC, PRKG1, PRMT1, PRMT2, PRMT5, PROZ, PRPF19, PRPF40A, PRPF6, PRR5L, PRRC2A, PRSS50, PSEN1, PSEN2, PSMA7, PSMB4, PSMC3, PSMC3IP, PSMC5, PSMD1, PSMD4, PSME3, PSPC1, PTEN, PTGDS, PTGES3, PTGS2, PTK2, PTK2B, PTK6, PTK7, PTMA, PTN, PTP4A3, PTPN1, PTPN11, PTPN12, PTPN13, PTPN14, PTPN18, PTPN2, PTPN20, PTPN22, PTPN6, PTPN7, PTPRB, PTPRC, PTPRF, PTPRH, PTPRJ, PTPRK, PTPRM, PTPRR, PTPRS, PTPRT, PTPRU, PTPRZ1, PTS, PURA, PXN, PYGB, PYGM, PYGO1, PYGO2, QPCT, QPCTL, RAB31, RAB3A, RAB5C, RABAC1, RABEP1, RABGEF1, RAC1, RAC3, RACK1, RAD18, RAD21, RAD50, RAD54L2, RAD9A, RAF1, RALGDS, RAN, RANBP10, RANBP2, RANBP9, RANGAP1, RAP1B, RAP1GDS1, RAP2A, RAPGEF1, RAPGEF2, RARA, RARB, RARG, RASA1, RASA2, RASA4, RASD2, RASGRF1, RASGRP1, RASGRP3, RASGRP4, RASIP1, RASSF1, RASSF2, RASSF3, RASSF5, RASSF7, RB1, RB1CC1, RBAK, RBBP4, RBBP5, RBBP6, RBBP7, RBBP8, RBBP9, RBFOX2, RBM15, RBM15B, RBM23, RBM26, RBM3, RBM39, RBM4, RCC2, RCHY1, RCN1, RDX, RECK, RECQL5, REG3A, REL, RELA, REPS2, RET, REV3L, REXO4, RFC3, RFC4, RFC5, RFT1, RFX3, RFX4, RFX5, RGL1, RGL2, RGL4, RGS12, RGS16, RGS2, RGS3, RGS4, RHD, RHEB, RHEBL1, RHOA, RHOBTB2, RHOC, RHOD, RHOU, RICTOR, RIN1, RIN2, RING1, RINT1, RIPK1, RIPK3, RIT2, RLBP1, RLIM, RNASEL, RND3, RNF115, RNF123, RNF126, RNF14, RNF144A, RNF152, RNF187, RNF2, RNF4, RNF40, RNF6, RNF8, ROR1, RORA, RORB, RPA1, RPL10, RPL10A, RPL11, RPL12, RPL13, RPL13A, RPL14, RPL17, RPL18A, RPL21, RPL22, RPL22L1, RPL23, RPL23A, RPL27, RPL27A, RPL28, RPL30, RPL31, RPL32, RPL34, RPL36, RPL38, RPL7, RPL9, RPLP0, RPLP2, RPN2, RPP30, RPP38, RPP40, RPS11, RPS13, RPS15, RPS15A, RPS17, RPS2, RPS20, RPS23, RPS24, RPS25, RPS26, RPS27, RPS27A, RPS3, RPS4X, RPS5, RPS6, RPS6KA1, RPS6KA2, RPS6KA3, RPS6KB1, RPS6KB2, RPS7, RPS9, RPTOR, RRAD, RRAGB, RSL1D1, RSPO3, RTCB, RTN4, RTN4R, RUNX1, RUNX2, RUSC2, RUVBL1, RUVBL2, RXRA, S100A4, S100A7, S100A8, S100A9, S1PR2, SAFB, SAFB2, SALL1, SARNP, SARS2, SART3, SAV1, SBF1, SCAMP1, SCAMP3, SCAMP5, SCAND1, SCHIP1, SCOC, SDC1, SDC4, SDCBP, SDHB, SEC13, SEC61A1, SEC61B, SELENOK, SELENOP, SENP1, SENP2, SEPTIN2, SEPTIN8, SERBP1, SERP2, SERPINB2, SERPINB3, SERPINB4, SERPINB5, SERPINF1, SERTAD1, SET, SETD2, SETD7, SETX, SFN, SFPQ, SFRP4, SFTPC, SGK1, SGSM2, SGSM3, SH2B1, SH2B2, SH2B3, SH2D1A, SH2D1B, SH2D2A, SH2D3A, SH2D3C, SH3BGRL3, SH3BP2, SH3BP5, SH3GL3, SH3KBP1, SH3YL1, SHB, SHC1, SHC2, SHC3, SHC4, SHD, SHE, SHMT2, SHOC2, SHOX2, SIAH1, SIAH2, SIGLEC1, SIN3A, SIRT1, SIRT4, SIT1, SIVA1, SIX2, SKI, SKIL, SKP1, SKP2, SLA, SLA2, SLC22A1, SLC25A1, SLC25A13, SLC25A3, SLC25A4, SLC25A5, SLC25A6, SLC26A3, SLC26A4, SLC2A4, SLC2A5, SLC30A8, SLC30A9, SLC35B1, SLC35B4, SLC35E4, SLC38A7, SLC3A2, SLC45A1, SLC4A1, SLC5A5, SLC9A1, SLC9D1, SLFN12, SMAD1, SMAD2, SMAD3, SMAD4, SMAD7, SMAD9, SMARCA2, SMARCA4, SMARCA5, SMARCB1, SMARCC2, SMARCD1, SMARCD3, SMARCE1, SMC1A, SMC2, SMC3, SMC4, SMCHD1, SMCO4, SMG1, SMIM1, SMPDL3B, SMURF1, SMURF2, SMYD2, SNAI1, SNAPC1, SNAPC3, SNAPC5, SNAPIN, SNCA, SNCG, SND1, SNIP1, SNRK, SNRNP200, SNRPA, SNRPA1, SNRPB, SNRPB2, SNRPD1, SNRPD2, SNRPE, SNRPF, SNRPN, SNTB2, SNW1, SNX1, SNX14, SNX17, SNX2, SNX27, SNX4, SNX6, SNX9, SOCS1, SOCS2, SOCS3, SOCS4, SOCS5, SOCS6, SOCS7, SORBS2, SOS1, SOS2, SOX1, SOX10, SOX17, SOX3, SOX4, SOX8, SP1, SP3, SPAG9, SPARCL1, SPCS2, SPDEF, SPI1, SPIB, SPN, SPOP, SPRY2, SPSB1, SPTAN1, SPTBN1, SQSTM1, SRA1, SRC, SREBF1, SREK1, SRF, SRM, SRP14, SRP72, SRPK1, SRPK2, SRSF1, SRSF2, SRY, SS18L2, SSB, SSH2, SSR4, SSRP1, SSTR3, SSU72, SSX2IP, ST14, STAG2, STAM, STAM2, STAP1, STAP2, STAT1, STAT2, STAT3, STAT4, STAT5A, STAT5B, STAT6, STIP1, STK11, STK11IP, STK24, STK3, STK38, STK4, STMN1, STRADA, STRADB, STRAP, STRN, STRN4, STUB1, STX17, STYX, SUDS3, SUGP2, SULT2A1, SUMO1, SUMO2, SUMO3, SUMO4, SUPT6H, SUSD2, SUV39H1, SUV39H2, SUZ12, SVIL, SYCP3, SYK, SYNCRIP, SYNGAP1, SYT13, TAB1, TACC2, TACSTD2, TADA3, TAF1, TAF10, TAF12, TAF15, TAF1A, TAF1B, TAF1D, TAF2, TAF4, TAF9, TAP1, TARBP1, TARBP2, TASOR, TASOR2, TASP1, TAX1BP1, TAX1BP3, TBC1D23, TBC1D25, TBC1D7, TBL1X, TBP, TBX5, TCERG1, TCF20, TCF25, TCF3, TCF4, TCF7L1, TCF7L2, TCP1, TDG, TDRD7, TEAD2, TEC, TECR, TEKT5, TELO2, TENT5A, TERF1, TERF2IP, TERT, TET2, TEX264, TFAP2A, TFB2M, TFCP2, TFDP1, TFIP11, TGFA, TGFB1, TGFB1I1, TGFB2, TGFBR1, TGFBR2, TGIF1, TGM2, THBD, THEMIS2, THOC1, THOC2, THOC3, THOC6, THOP1, THRA, THRB, THRSP, TIAM1, TICAM1, TIMM21, TIMM23B, TIMP3, TJP1, TLE1, TLE2, TLE3, TLE5, TLN1, TLR2, TLR3, TLR6, TLR9, TM6SF2, TMA7, TMEFF1, TMEM11, TMEM115, TMEM120B, TMEM121, TMEM126A, TMEM128, TMEM147, TMEM14A, TMEM14C, TMEM158, TMEM187, TMEM229B, TMEM243, TMEM86A, TMEM86B, TMEM97, TMEM98, TMF1, TMIE, TMOD1, TMPO, TNC, TNFAIP1, TNFRSF10A, TNFRSF10B, TNFRSF14, TNFRSF19, TNFRSF1A, TNFRSF21, TNFRSF8, TNFSF11, TNFSF13, TNIP2, TNK2, TNKS, TNKS2, TNRC6A, TNS1, TNS2, TNS3, TNS4, TOP1, TOP2A, TOPBP1, TP53, TP53BP1, TP53BP2, TP53INP1, TP53RK, TP63, TP73, TPD52, TPI1, TPM1, TPM2, TPP1, TRA2B, TRAF2, TRAF3, TRAF6, TRAF7, TRAM1, TRAM1L1, TRAP1, TRIAP1, TRIM14, TRIM15, TRIM21, TRIM24, TRIM25, TRIM27, TRIM28, TRIM33, TRIM35, TRIM39, TRIM54, TRIM55, TRIM59, TRIM63, TRIM67, TRIO, TRIP10, TRIP11, TRIP12, TRIP4, TRMO, TRPV1, TRRAP, TSC1, TSC2, TSC22D1, TSC22D3, TSC22D4, TSG101, TSGA10IP, TSHR, TSHZ3, TSPAN16, TSSK1B, TSTD2, TTC1, TTC19, TTC21A, TTC28, TTK, TTYH2, TUBA1A, TUBA1B, TUBA1C, TUBA4A, TUBB, TUBB4A, TUBB4B, TUBG1, TUFM, TWIST1, TXK, TXLNB, TXN, TXNDC5, TXNRD1, TYK2, U2AF1, U2SURP, UBB, UBC, UBE2A, UBE2B, UBE2D1, UBE2D2, UBE2D3, UBE2D4, UBE2I, UBE2K, UBE2L3, UBE2L6, UBE2M, UBE2N, UBE2O, UBE2Q1, UBE2R2, UBE2S, UBE2V2, UBE3A, UBE3B, UBE4B, UBL7, UBQLN1, UBQLN4, UBTF, UCHL1, UFD1, UHRF1, UHRF2, UIMC1, UMPS, UNC50, UPF1, UQCRC2, UROD, USF1, USH1G, USP10, USP11, USP15, USP2, USP21, USP24, USP26, USP28, USP29, USP3, USP39, USP4, USP42, USP49, USP6, USP7, USP9X, UST, UTP14A, UTP18, UTP3, UTRN, UVRAG, UXT, VAC14, VAMP1, VAMP5, VAPA, VARS2, VAV1, VAV2, VAV3, VCP, VDR, VEGFA, VEGFB, VEGFC, VEGFD, VENTX, VEZF1, VGLL3, VHL, VIM, VKORC1, VNN2, VPREB3, VPS37C, VPS41, VPS72, VRK1, VWA5A, WASF3, WASL, WBP2, WBP4, WDR33, WDR5, WDR62, WDR77, WDR82, WDR83, WHRN, WIPI1, WIPI2, WRN, WT1, WTAP, WTIP, WWOX, XAF1, XBP1, XIAP, XPA, XPO1, XRCC3, XRCC5, XRCC6, XRN1, YAP1, YARS1, YBX1, YEATS4, YES1, YPEL3, YTHDC2, YTHDF2, YWHAB, YWHAE, YWHAG, YWHAH, YWHAQ, YWHAZ, YY1, YY2, ZAP70, ZBTB1, ZBTB10, ZBTB12, ZBTB16, ZBTB17, ZBTB2, ZBTB26, ZBTB32, ZBTB49, ZBTB7A, ZBTB7C, ZC3H11A, ZC3HC1, ZCCHC10, ZDHHC17, ZDHHC21, ZFP36L2, ZFP91, ZFYVE9, ZGRF1, ZHX1, ZIC1, ZIC3, ZMIZ1, ZMIZ2, ZNF121, ZNF148, ZNF157, ZNF177, ZNF189, ZNF195, ZNF205, ZNF219, ZNF227, ZNF24, ZNF266, ZNF302, ZNF326, ZNF367, ZNF398, ZNF410, ZNF417, ZNF420, ZNF451, ZNF488, ZNF496, ZNF510, ZNF512B, ZNF587, ZNF605, ZNF679, ZNF687, ZNF688, ZNF765, ZNF79, ZNF839, ZNHIT1, ZNRF2, ZPR1, ZRANB1, ZSCAN32, ZUP1
Column: 44276_2024_62_MOESM1_ESM.xlsx-Supplementary_Data_File_2-Unnamed_3

Paper: PMC11524009
